Paper: PMC10840508
Gene lists read by software from the paper's tables and supplementary files (Rummagene). Names were converted to human gene symbols, whatever the organism studied; row order is not kept.

Column: main.nxml-Table_1-Symbol; main.nxml-Table_1-Entrez_Gene_Symbol
Genes (34): BCLAF1, CDC5L, ERCC6L2, FLNA, FLNB, G3BP1, GPX1, H1-2, KIAA0586, KIAA0930, KIF14, MGST3, MKI67, PCNX4, PRDX6, PRMT1, PRRT3, RPS3, SCAF11, SFPQ, SUCLG2, SYNCRIP, TTPAL, TXN, VDAC3, VIRMA, YARS1, YBX3, ZC3HAV1, ZNF100, ZNF107, ZNF431, ZNF81, ZNFX1

Column: main.nxml-Table_2-Symbol
Genes (67): ADD2, AMOTL1, ANLN, ARPC3, ARPIN, ARRB2, ASPM, BRAF, BSG, CARMIL3, CD151, CD99, CDC42BPB, CEP131, CRK, CSNK2B, DDIT3, DDIT4, DEPDC1B, DIAPH1, DNAH1, FGFR1, FLNA, GADD45A, HBEGF, IGSF8, JAGN1, KANK2, KCTD13, KIF14, LAMC3, LGMN, MAPK15, MAZ, MDK, MERTK, MITF, MYO18A, NINJ1, PARD6B, PARVA, PDCD6, PHACTR4, PLAU, PLCG2, PLXNA1, POFUT3, PRKCE, PTP4A3, PTPRF, RAF1, RHOA, SDC4, SEMA4C, SEMA6C, SERPINE1, SERPINE2, SERPINF1, SPHK1, STK24, STK4, SYDE1, TAOK2, TBC1D24, TP53INP1, TRIB1, TTC21A
